Paper: PMC13570453
Source: Rummagene, which extracts columns of genes from supplementary tables. Genes are given as human symbols even where the study used another organism, and not in the table's order.

Column: MI-2026-5063546-s001.docx-0-Gene
Genes (12): BAX, BCL2, CYBB, GAPDH, HMOX1, IL6, NFKB1, NOX4, TLR4, TNF, TP53, TRAF6
